Paper: PMC9354456
Source: Rummagene, which extracts columns of genes from supplementary tables. Genes are given as human symbols even where the study used another organism, and not in the table's order.

Column: DataSheet_1.csv--Gene_Symbol
Caption: Figure 1B . We matched 1236 DEGs with 146 pyroptosis-related genes from GeneCard ( **Supplemental File 1**)  Click here for additional data file
Genes (120): PRDM1, IRF3, NFKB1, NLRP7, ANXA2, IFI16, IL1B, GPER1, GSDME, HDAC6, TP53, ZBP1, MDM2, IL18, BIRC2, GBP5, NLRP9, MKI67, BIRC3, NEK7, TFAM, TXNIP, NR1H2, TET2, TNF, IL13, GSDMB, CPTP, STAT3, EGFR, GSDMC, TREM2, CASP4, MEFV, FADD, IRF1, AGER, IRF2, GZMA, NLRP1, CD14, MRE11, NAIP, NOS2, CD274, GJA1, CAMP, FOXO3, CASP3, CASP8, GLMN, ORMDL3, BTK, GSTO1, APOL1, IL32, CEBPB, STING1, BNIP3, JUN, BST2, LY96, GSDMA, PYCARD, MST1, APIP, SERPINB1, CASP5, IRGM, P2RX7, IL36G, GSDMD, PRF1, CXCL8, CASP6, CLEC5A, IL13RA2, CAPN1, TP63, LRPPRC, ANO6, GBP1, BCL2, NLRC4, TUBB6, PANX1, BECN1, POP1, DDX3X, HMGB1, CASP1, PRTN3, NLRP3, MALT1, CTSG, SQSTM1, FGF21, NOS1, PYDC2, CHI3L1, TLR2, ELAVL1, UBE2D2, IL1RN, SIRT1, VIM, ALK, IL36B, LYST, ATF6, GZMB, EEF2K, STK4, AKT1, AIM2, NLRP13, PARP1, DHX9, PECAM1, RIPK3
